Source: Rummagene, which extracts columns of genes from supplementary tables. Genes are given as human symbols even where the study used another organism, and not in the table's order.

Genes (9): ACAA1, ACSM2A, ALDH4A1, ASCL1, CYP2F1, DECR2, HSD17B8, NRAS, SI
Column: pbio.3002702.s012.xlsx-AD_LOH_down-regDEG-Table_S7b_down-regulated_DEGs_and_loss-of-hubness_LOH_genes_in_each_cell_type_of_Alzheimer_s_disease

Genes (184): AASS, ABI1, ACSL6, ACSS1, ACTB, ACTG1, ACTR3C, ADHFE1, AIFM3, ALDOA, ALDOC, AMZ2, APC2, APOE, APOO, AQP4, ARHGAP24, ARHGEF10, ATF7, ATP13A4, ATP1B1, ATP1B2, B3GALT1, BCAN, BICC1, C2orf72, CACNB4, CALM2, CCDC102B, CDK5RAP3, CEP85L, CHD4, CHN1, CIRBP, CKB, CLK1, CLU, COL5A3, CPE, CST3, DAAM2, DCAF8, DDIT4, DHRSX, EDNRB, EEF1A1, EIF4A2, ENHO, EPHA6, ESRRG, ETNPPL, FAAH2, FAM171B, FGFR3, FNIP1, FOS, FOXP1, FTH1, GABRA2, GABRG1, GAPDH, GATAD1, GLUD1, GLUL, GNAS, GOLGA8B, GPC5, GPC6, GRIA2, GRM3, H3-3B, HDAC8, HES6, HMGN3, HNRNPA2B1, HPSE2, HSD17B12, HSPA1A, HSPA1B, HSPA8, ID2, ID4, INO80D, ITM2B, ITM2C, JUN, JUNB, JUND, KAT2A, KCNIP4, KLF12, LDHB, LINGO1, LMO3, LRRC4C, MAT2A, MATR3, MDH1, MEIKIN, MEMO1, MGAT4C, MOXD1, MPPED2, MT3, NAIP, NDRG2, NEGR1, NME3, NPDC1, NRBP2, NRXN1, OSBPL3, OSBPL6, PAGR1, PAMR1, PAQR8, PDK4, PEBP1, PIK3C2A, POFUT3, PON2, PPARGC1A, PPM1B, PPP1R3C, PPP3R1, PRDX6, PREX2, PRNP, PSD2, PTGDS, PTN, RAB30, RABGEF1, RAD50, RAPGEF3, RAPGEF6, RBMS3, RERG, RGS7, RHOB, ROBO2, RORB, S100B, SAT2, SCARA3, SDC3, SERPINE2, SESN3, SKP1, SLC1A2, SLC25A29, SLC26A3, SLC6A1, SLCO1C1, SMAD4, SNAP25, SNRNP70, SOX9, SPARCL1, SPATA13, SRP14, SRSF1, SRSF2, SRSF5, ST3GAL3, ST7, SYT1, TIA1, TMEM132A, TRIL, TSC22D4, TSPAN7, TTYH1, TUBB2B, UMAD1, UNC5D, VEGFA, WDR17, WIF1, ZC3H11A, ZC3H12B, ZNF207, ZNF280D, ZZZ3
Column: pbio.3002702.s012.xlsx-AD_LOH_down-regDEG-Unnamed_2

Genes (202): ABCA10, ABCA9, ABCB11, ABCC9, ABCD2, ACSL4, ACTB, ADCYAP1, ADRB1, ADRM1, ALDH1L2, ARL6, ATF4, ATG14, ATG5, ATR, AURKAIP1, B3GALNT1, B4GALT2, B4GALT3, CA1, CAMK1, CAMK1G, CAMK2G, CCNB1, CCT8, CDC7, CETN2, CHD2, CHEK1, CHRM1, COA3, COA5, COA6, COX11, COX14, COX15, COX4I1, COX6A1, COX6C, COX7A1, COX7C, COX8A, CS, CYCS, DAPK3, DDX3X, DLD, DLG3, DLST, DNAJA2, EIF1, EMD, ERAL1, ERCC4, F12, FAAH2, FAU, FEN1, FMR1, FOXG1, FOXRED1, GAL, GATC, GFM1, GFM2, GGPS1, GLRX5, GNRH2, GOT2, GPI, GPR19, GPR26, GPR55, GPR61, GRSF1, HARS2, HCCS, HEXA, HNRNPA1, HRAS, HYOU1, INPP5E, ISCA1, KCNJ11, KCNJ4, KCNJ8, KCNS1, KCNS2, KIF3A, KRAS, LDHA, LSM10, LSM4, MAP3K13, MAP3K7, MAPK9, MARK1, MARS2, MDH2, MFN1, MFN2, MTERF3, MTFMT, MTG1, MTRF1L, MYC, NACA, NEK2, NLGN4Y, NOP2, NRAS, OAT, PDHB, PDK1, PDPK1, PET100, PET117, PIK3CA, PIK3R1, PINK1, PNCK, POLR3F, PPIA, PRKAA2, PRKACB, PSMA2, PSMA4, PSMA7, PSMB7, PSMC1, PSMC2, PSMC3, PSMC4, PSMD1, PSMD2, PSMD4, PSMD6, PTEN, RAB3A, RAC1, RAD54L, RAN, RHEB, RMND1, RPA3, RPE, RPGRIP1L, RSL24D1, SARS2, SCN1A, SDHD, SIK2, SKP1, SLC22A1, SLC22A8, SLC25A22, SLC25A27, SLC25A3, SLC25A44, SLC25A51, SLC25A6, SLC29A2, SLC31A1, SLC33A1, SLC36A4, SLC3A1, SLCO4A1, SMAD4, SNAP25, SOD2, SRSF3, SSB, ST3GAL1, STIL, STK26, STK36, SUCLG1, SUPV3L1, TBK1, TBP, TFB1M, TFB2M, TLK1, TMSB10, TPI1, TPX2, TRAF6, TRMT61A, TRMT61B, TUBA1B, TYR, UCN, ULK3, UQCR10, UQCR11, UQCRB, UQCRC2, UQCRH, VCP, VDAC1, WDR35
Column: pbio.3002702.s012.xlsx-AD_LOH_down-regDEG-Unnamed_3

Genes (18): ALDOA, CACNB4, CALM2, CDC42, DDX5, EEF1A1, GABARAP, GAPDH, HOMER1, KCNA1, LDHB, MDH1, NGRN, NSF, PLCB1, SLC36A1, ST3GAL3, TUBB3
Column: pbio.3002702.s012.xlsx-AD_LOH_down-regDEG-Unnamed_4

Genes (176): ACSL6, ACTR3C, ADAMTSL1, ANAPC10, ANKRD10, ANXA8, ARF3, ARF5, ARL17B, ARL6IP1, ASIC2, ASNS, ASTN2, ATP1A3, ATP1B1, ATP6V0C, ATXN7, B3GALT1, BBS5, BEX4, CCDC85A, CCK, CCND2, CCNI, CDKL3, CEP43, CHN2, CKB, CLK4, CNTN4, CNTN6, COL24A1, COL5A2, CRYZL1, CSNK1G1, DCAF8, DDAH1, DHRSX, DISP1, DLC1, DNAJB4, DPY19L2, EIF4A2, EIF4E3, ERAP1, ESRRG, ETV1, ETV5, FBXW7, FIP1L1, FNIP1, FOCAD, FOXP1, FTH1, FYRD1, GABRA1, GAP43, GATAD1, GLS2, HDAC8, HMGN3, HNRNPDL, HS2ST1, HS3ST4, HS3ST5, HSD17B12, HTR1F, IFNAR2, IFT80, INO80D, ITPR2, JAKMIP1, KCNH1, KCNMB2, KLF12, KRIT1, LAMA2, LINGO2, LMO7, LRP11, LRRC37A, LRRC8C, LRRC8D, LUZP2, LYNX1, MAST4, MATR3, MEIKIN, MEMO1, MGAT4C, MNAT1, MRPS28, MTCL3, NAIP, NDUFB8, NME7, NPDC1, NPR2, NR3C1, NREP, NRG1, NRIP1, NRN1, NRP1, NRSN1, NUMB, NUTM2F, OAZ1, OR2AG2, OR2L13, OSBPL3, OXR1, PCP4, PCSK1, PDE12, PDE5A, PDE8B, PFN2, POLR2J3, PPARGC1A, PPM1B, PPP2CA, PPP3R1, RAB24, RAB30, RABGEF1, RAD50, RAD54B, RAPGEF6, RGS4, ROBO2, RPL26, RRP8, RTN4, SAT2, SATB1, SCAI, SGCZ, SLC25A36, SLC35A1, SMARCC2, SMIM7, SOCS5, SPRED1, SPRED2, SPRY3, SRSF5, SRSF7, STAU2, STMN2, STRADA, STRBP, STRC, SV2C, TIA1, TSPAN7, TUBA1A, UMAD1, VAMP2, WDR27, WSB1, XKR9, YWHAH, ZC3H11A, ZC3H12B, ZDHHC23, ZMYM6, ZNF10, ZNF207, ZNF365, ZNF37A, ZNF493, ZNF655, ZNF804B, ZSCAN25, ZZZ3
Column: pbio.3002702.s012.xlsx-AD_LOH_down-regDEG-Unnamed_5

Genes (132): AARS2, ABCA1, ABCA10, ABCA12, ABCA5, ABCA6, ABCA9, ABCB5, ABCD3, ACAA2, AKT1, ALDH4A1, APC, AR, AURKAIP1, B4GALT3, BDH2, CA1, CA2, CCT8, CHRNA3, COA3, COQ3, COQ7, COX10, COX14, COX15, COX4I1, COX5A, COX6B1, COX6C, COX7B, COX7C, COX8A, CRH, CS, CYC1, DARS2, DKK1, DLST, EBP, ECH1, EEF2, F9, FAAH2, FOXRED1, GCGR, GFM1, GLA, GLRX5, GPR12, GPR139, GPR4, GPR82, GRM5, GTPBP10, HCCS, HCRTR2, HPGD, HSD17B10, HSPA5, HSPA8, HTR1D, HTR4, IDH3A, ISCA2, ISG15, KCNA5, KCNJ11, KRAS, LYRM7, MARS2, MC3R, MDH2, MFN2, MRRF, MTG1, NMBR, NPB, NPY4R, OXGR1, PDHB, PET100, PGAM1, QRFPR, RARS2, RXFP3, SCN1A, SCNN1D, SDHB, SDHD, SLC15A2, SLC18A2, SLC25A15, SLC25A16, SLC25A3, SLC25A5, SLC25A51, SLC38A4, SLC46A1, SLC50A1, SLC5A6, SLC6A16, SOD2, SRM, SURF1, TAP2, TAS1R2, TFB1M, TH, TIMMDC1, TKT, TMEM242, TPH2, TRHR, TUFM, TXN2, UCN3, UQCC3, UQCR10, UQCR11, UQCRB, UQCRC1, UQCRC2, UQCRFS1, UQCRH, UQCRQ, VDAC2, VIP, WNT5A, YARS2, YBEY
Column: pbio.3002702.s012.xlsx-AD_LOH_down-regDEG-Unnamed_6

Genes (12): ALDOA, CCK, CDC42, COX6A1, CYCS, FTL, GABARAP, GAPDH, LDHB, NGRN, PIK3R3, SST
Column: pbio.3002702.s012.xlsx-AD_LOH_down-regDEG-Unnamed_7

Genes (183): ACSL6, ACTR3C, ADAMTS17, AHR, ALDOC, ANAPC10, ANKRD10, ANKRD55, ANXA8, APOO, ARF3, ARF5, ARL17B, ARL6IP1, ASNS, ATP1A3, ATP1B1, ATP6V0C, ATXN7, B3GALT1, BBS5, BEX4, CACNB4, CALM2, CALY, CCDC85A, CCND2, CCNI, CDH12, CDH18, CDKL3, CEP43, CKB, CNTNAP3B, COL25A1, COXFA4, CRYZL1, CYP51A1, DCAF8, DHRSX, DISP1, DNAJB4, DTD1, ECE2, EEF1A1, EIF4A2, ELAVL2, ERAP1, FAM185A, FIP1L1, FNIP1, FOXP1, FRAS1, FTH1, GABRA1, GAD1, GAS2, GATAD1, GOLGA8B, HDAC8, HERC3, HS2ST1, HSD17B12, IDS, IFNAR2, IFT80, INO80D, ITM2B, ITM2C, JAKMIP1, KCNA3, KCNA6, KCNC2, KCNH1, KCNMB2, KCTD8, KLF12, KRIT1, LMO7, LRP11, LRRC37A, LRRC8C, LRRC8D, MAF, MATR3, MDH1, MEIKIN, MEMO1, MFF, MGAT4C, MNAT1, MRPS28, MRPS6, MTCL3, MYRFL, NDUFB8, NDUFV2, NME7, NPDC1, NPR2, NSF, NXPH2, OAZ1, OR2AG2, OR2L13, PCSK1N, PDE12, PDE5A, PDE8B, PDZRN4, POLR2J3, PPARGC1A, PPM1B, PPP2CA, PPP3R1, PRDX2, RAB24, RAB30, RAB3IP, RABGEF1, RAD50, RAPGEF6, RBMS3, RGS4, RNASET2, RNF144B, RPL15, RPL26, RPL6, RPS27A, RTN4, SAMD5, SARAF, SAT2, SATB1, SCG2, SCG5, SHC3, SLC35A1, SMARCC2, SNPH, SOCS5, SPARCL1, SPRED2, SPRY3, SRSF1, SRSF5, SRSF7, ST3GAL3, ST7, STAU2, STMN2, STRADA, SYTL5, TAC1, TENM1, THY1, TIA1, TMEM59L, TSPAN7, TUBB2A, TUBB3, TULP4, UBE3A, UMAD1, VAMP2, VSNL1, WDR27, WSB1, YWHAH, ZC3H11A, ZC3H12B, ZCWPW2, ZMYM6, ZNF10, ZNF207, ZNF280D, ZNF37A, ZNF493, ZNF655, ZNF782, ZSCAN25, ZZZ3
Column: pbio.3002702.s012.xlsx-AD_LOH_down-regDEG-Unnamed_8

Genes (9): ATF4, BCS1L, ECH1, HNRNPA1, HSD17B10, PCNA, SLC46A1, SLCO1B3, TAT
Column: pbio.3002702.s012.xlsx-AD_LOH_down-regDEG-Unnamed_9

Genes (5): FTL, GABARAP, HNRNPK, HSD17B4, UBC
Column: pbio.3002702.s012.xlsx-AD_LOH_down-regDEG-Unnamed_10

Genes (253): AASS, ACTB, ACTG1, ACTN2, ALDOA, ANAPC10, ANKRD10, ANKRD12, APOD, APOO, ARGLU1, ARHGEF10, ATF7, ATP1B1, B2M, BEX4, C1GALT1, C1orf122, CA2, CALM2, CAMK2N1, CAPN3, CARNS1, CBR1, CCDC102B, CD46, CD81, CD9, CDC42, CFL2, CHN1, CHN2, CIPC, CKB, CLDN11, CLDND1, CMTM5, CNP, CNTNAP4, COL9A2, COL9A3, COX4I1, CPEB1, CPOX, CREBZF, CRYAB, CSMD1, CSNK1A1, CSRNP3, CXADR, DCAF8, DDX5, DNAJC7, DPY19L1, DTNA, DYNLL1, EEF1A1, EFCAB11, EIF1, EIF4A2, ENPP4, EPB41L3, ERAP1, ERMN, ESRRG, EVI2A, FAAH2, FAM185A, FAM53B, FAR1, FBXL13, FEZ1, FIP1L1, FIS1, FNIP1, FNTA, FOXP1, FRK, FTH1, GABARAPL2, GAPDH, GATAD1, GATM, GLUL, GNAS, GPR37, GRIA2, HDAC8, HEATR5A, HHATL, HINT1, HIVEP3, HMGN3, HNRNPDL, HS3ST5, HSD17B12, HSD17B3, HSPA2, IDS, IFT80, IGSF8, INO80D, ITGAV, ITM2B, KALRN, KCNH1, KCNIP4, KCTD8, KHDRBS2, KRIT1, LANCL1, LINGO1, LRP1B, LRRC8C, LRRC8D, LRRTM3, LRRTM4, MACROD2, MAP6D1, MARCKSL1, MATR3, MDGA2, MDH1, MEMO1, MFF, MNAT1, MOBP, MRPS28, MTX2, NAALAD2, NAIP, NDUFB8, NEDD4L, NEGR1, NHLRC3, NKAIN2, NME3, NME7, NRBP2, NRIP1, NRXN1, NSF, OAZ1, OLIG1, OMA1, OPALIN, OR2L13, OR9A2, OXR1, PAQR6, PAQR8, PDE1A, PDE4D, PEBP1, PFDN2, PGRMC1, PHACTR1, PLEKHG1, PLP1, PLXNB3, PMP22, PPDPF, PPFIA2, PPIA, PPM1B, PPP1R14A, PPP3R1, PRDX1, PREX2, PRRG1, PSRC1, PTGDS, PTMA, PTN, PTP4A2, RAB30, RABGEF1, RAD50, RAPGEF6, RBFOX1, RHOB, RIMS1, RNASE1, RNF125, RNF13, ROGDI, RPL10, RPL11, RPL13, RPL15, RPS15, RPS27A, RSRP1, S100B, SAMD12, SAMD4A, SCD, SCG5, SEMA3C, SERINC1, SKP1, SLC12A2, SLC26A3, SNAP25, SNAP91, SOD1, SPATA13, SPECC1, SPP1, SRP14, SRSF1, SRSF2, SRSF5, SRSF6, ST3GAL3, STAU2, STMN1, STMN4, STPG2, STRADA, SYT1, SYT14, TARDBP, TBC1D12, TIA1, TJP2, TMBIM4, TMEFF2, TMEM178B, TMEM59, TMSB4X, TRIM59, TSC22D4, TUBA1A, TUBA1B, TULP4, UBB, UCHL1, UMAD1, VAMP2, VSTM2B, WASF1, ZC3H11A, ZC3H12B, ZDHHC21, ZFYVE16, ZNF207, ZNF365, ZNF37A, ZNF493, ZNF655, ZNF782, ZZZ3
Column: pbio.3002702.s012.xlsx-AD_LOH_down-regDEG-Unnamed_11

Genes (111): ABCA3, ACADVL, ACAT1, ATF4, AURKAIP1, B4GALT2, B4GALT3, BTF3, CALM2, CCR7, CCT8, CD38, CD48, CHCHD1, COA1, COA3, COQ4, COQ7, COX11, COX14, COX4I1, COX5A, COX6A1, COX6B1, COX6C, COX7A2L, COX7B, COX7C, COX8A, CYC1, CYCS, DAP3, DDX5, DNAJB11, DNAJB9, DNAJC11, ECH1, ECHS1, ECSIT, EEF2, EIF1, EIF3E, EIF3F, EIF3H, EIF3I, EIF3K, EIF3L, EIF4B, FBL, GAPDH, GFM2, H2AX, HLA-E, HMGB1, HNRNPA1, HSD17B10, HSD17B8, HSP90AA1, HSP90AB1, HSPA1A, HSPA5, HSPA8, HSPD1, IGLL5, ISCA2, ISG15, KRT10, LDHB, LSM10, LYRM7, MALSU1, MDH2, MTIF3, NACA, NARS2, NOA1, NPM1, PABPC1, PDHB, PDIA3, PDIA4, PET100, PPIA, PRDX6, PSMC4, RPN1, RSL24D1, RTN4IP1, S100A7, SARS2, SDHA, SLC25A3, SLC25A5, SNRPE, SNRPG, SSBP1, SURF1, TARS2, TPI1, TRAF2, UBC, UQCC2, UQCC3, UQCR10, UQCR11, UQCRB, UQCRC2, UQCRFS1, UQCRH, UQCRQ, VCP
Column: pbio.3002702.s013.xlsx-LC_GOH_up-regDEG-Table_S8a_up-regulated_DEGs_and_gain-of-hubness_GOH_genes_for_lung_cancer_in_each_cell_type

Genes (8): ACTB, ALDOA, B2M, CD74, EEF1A1, FAU, TMSB10, TPT1
Column: pbio.3002702.s013.xlsx-LC_GOH_up-regDEG-Unnamed_1

Genes (77): APOE, CXCR4, FKBP2, FTH1, FTL, GPX1, HBA1, HBA2, HBB, HLA-A, HLA-B, HLA-C, HLA-DRA, NBEAL1, RPL10, RPL10A, RPL11, RPL12, RPL13, RPL13A, RPL14, RPL15, RPL18, RPL18A, RPL19, RPL21, RPL23A, RPL26, RPL27, RPL27A, RPL28, RPL29, RPL3, RPL30, RPL31, RPL32, RPL34, RPL35, RPL35A, RPL36, RPL39, RPL41, RPL7, RPL7A, RPL8, RPL9, RPLP1, RPLP2, RPS11, RPS12, RPS13, RPS14, RPS15, RPS15A, RPS16, RPS17, RPS18, RPS19, RPS2, RPS20, RPS23, RPS25, RPS27, RPS27A, RPS29, RPS3, RPS3A, RPS4X, RPS5, RPS6, RPS7, RPS8, RPS9, S100A11, SPP1, TMSB4X, ZNF90
Column: pbio.3002702.s013.xlsx-LC_GOH_up-regDEG-Unnamed_2

Genes (154): ANLN, ASF1B, AURKA, BARD1, BIRC5, BLM, BRCA1, BUB1, BUB1B, CCNA2, CCNB1, CCNB2, CCNE2, CCR7, CD244, CD38, CDC20, CDC25C, CDC7, CDCA3, CDCA5, CDCA8, CDK1, CDK2, CDKN3, CENPL, CENPN, CENPU, CEP55, CHEK1, CKS2, CLSPN, COX11, COX4I1, COX6B1, COX6C, DAP3, DDX5, DEPDC1, DKC1, DNA2, DTL, ECH1, EEF2, EIF3H, ERCC4, EXO1, FANCB, FANCI, FBL, FBXO5, FEN1, FOXM1, FOXP3, GINS2, GTSE1, HELLS, HJURP, HMGB1, HMMR, HNRNPA1, HSD17B10, HSPA8, IFI35, IL2RA, IRF3, KIF11, KIF14, KIF15, KIF18A, KIF20A, KIF4A, KIFC1, KLRC1, LDHB, LIG1, LSM4, MAD2L1, MCM10, MCM2, MCM4, MCM5, MCM6, MCM7, MELK, MKI67, MND1, MX1, NACA, NCAPG, NDC80, NEK2, NOA1, NPM1, NUF2, NUSAP1, ORC1, ORC6, PABPC1, PBK, PCNA, PDCD1, PKMYT1, PLK1, POLA2, POLE2, POLG2, PPIA, PRIM1, PTTG1, RAD51, RAD54L, RFC3, RFC4, RFC5, RNASEH2A, RPA2, RPA3, RRM2, RSAD2, SDHA, SKA1, SKA3, SKP2, SNRPG, SPAG5, SPC24, SPC25, SRSF3, SSBP1, STAT1, STIL, TFB1M, TIPIN, TNFRSF18, TNFRSF4, TNFSF10, TOP2A, TPX2, TRAF2, TRIM22, TRIP13, TTK, TUBA1B, UBC, UBE2C, UQCR10, UQCR11, UQCRB, VCP, XRCC2, XRCC5, ZWILCH, ZWINT
Column: pbio.3002702.s013.xlsx-LC_GOH_up-regDEG-Unnamed_3

Genes (12): ACTB, B2M, CD27, EEF1A1, FAU, GAPDH, GZMB, ISG15, KLRB1, LAG3, TMSB10, TPT1
Column: pbio.3002702.s013.xlsx-LC_GOH_up-regDEG-Unnamed_4

Genes (132): ACTG1, ALDOA, ALOX5AP, BST2, BTG1, CCL4, CCL4L2, CCL5, CD2, CD3D, CD52, CD63, CD7, CD74, CFL1, CXCL13, CXCR4, EEF1D, FKBP1A, FTH1, FTL, GIMAP4, GIMAP7, GNLY, GPR171, GPX1, GZMA, GZMK, H3-3B, HLA-A, HLA-B, HLA-C, HLA-DPA1, HLA-DPB1, HLA-DRA, HLA-DRB1, HSP90AA1, HSPA1A, HSPA1B, HSPB1, ID2, IFI16, IFI6, IL32, ISG20, KLRD1, LY6E, MT2A, MYL6, NBEAL1, NKG7, OAZ1, PRF1, PSMB9, PTMA, RGS1, RGS2, RPL10, RPL10A, RPL11, RPL12, RPL13, RPL13A, RPL14, RPL15, RPL18, RPL18A, RPL19, RPL21, RPL23, RPL23A, RPL26, RPL27, RPL27A, RPL28, RPL29, RPL3, RPL30, RPL31, RPL32, RPL34, RPL35, RPL35A, RPL36, RPL37, RPL37A, RPL38, RPL41, RPL6, RPL7, RPL8, RPL9, RPLP1, RPLP2, RPS10, RPS11, RPS12, RPS13, RPS14, RPS15, RPS15A, RPS16, RPS17, RPS18, RPS19, RPS2, RPS20, RPS23, RPS24, RPS25, RPS27, RPS27A, RPS28, RPS29, RPS3, RPS3A, RPS4X, RPS5, RPS6, RPS7, RPS8, RPS9, S100A11, SERF2, SH3BGRL3, SLA, SRGN, TIGIT, TMSB4X, TXNIP, UBA52, UBB
Column: pbio.3002702.s013.xlsx-LC_GOH_up-regDEG-Unnamed_5

Genes (181): ABCA6, ACAA1, ACAA2, ACAD9, ACADVL, ACAT1, ACOT8, ALDH2, ANXA2, AURKAIP1, BCS1L, CA2, CANX, CASP1, CCL17, CCL2, CCL20, CCL3, CCL8, CCR2, CCT8, CD14, CD1A, CD1C, CD1D, CD209, CD274, CD4, CD53, CD80, CD84, CD86, CDC42, CLEC10A, COA3, COA5, COA6, COA7, COPE, COX14, COX15, COX4I1, COX6A1, COX6B1, COX6C, COX7A2L, COX7B, COX7C, COX8A, CPM, CS, CXCL10, CXCL11, CXCL9, CYC1, CYCS, DAP3, DDX28, DECR2, DHRS4, DKC1, DLD, ECH1, ECHS1, EEF2, EIF3H, ERAL1, ETFA, FECH, FLNA, FOXRED1, FUNDC1, G6PD, GATB, GFM1, GNAS, GPI, GPX4, GRSF1, HADHA, HCCS, HEXA, HEXB, HLA-E, HLA-G, HMGB1, HMOX1, HNRNPA1, HSD17B10, HSP90AA1, HSP90AB1, HSPA5, HSPA8, HSPD1, IDH3A, IDH3G, IDO1, IFI35, IFIH1, IFIT1, IFIT2, IFNAR1, IFNAR2, IL18, IRF7, IRF8, ISCA2, LAMP1, LAPTM5, LSM10, MALSU1, MAP2K1, MAPK1, MAPK3, MCAT, MDH1, MDH2, MRRF, MTG2, MTIF3, NACA, NRAS, OAS1, PABPC1, PDIA3, PDSS1, PET100, PET117, PPIA, PRDX1, PRDX6, PSMA2, PSMA4, PSMB8, PSMB9, PSMC4, PSMD4, PSMD6, RAC1, RAN, RPE, RSAD2, RSL24D1, S100A8, SCO1, SDHB, SDHC, SDHD, SLC25A3, SLC25A5, SLC26A6, SLC2A1, SLC39A8, SLC46A1, SNRPG, SOD2, SQSTM1, SSBP1, STAT1, SUCLG1, SURF1, TFB2M, TIMMDC1, TLR3, TNFSF10, TNFSF13B, TREM2, TRUB2, TXN2, TXNRD2, UBC, UGP2, UQCR10, UQCR11, UQCRB, UQCRC1, UQCRC2, UQCRH, UQCRQ, VDAC1, YWHAZ
Column: pbio.3002702.s013.xlsx-LC_GOH_up-regDEG-Unnamed_6

Genes (25): ACTB, ALDOA, APOE, B2M, C1QA, C1QB, C1QC, CD74, CFL1, EEF1A1, EIF1, FAU, FTL, GAPDH, HLA-A, HLA-B, HLA-C, HLA-DRA, ISG15, LDHA, S100A9, TMSB10, TPI1, TPT1, TUBA1B
Column: pbio.3002702.s013.xlsx-LC_GOH_up-regDEG-Unnamed_7

Genes (140): ACTG1, ADM, AIF1, APOC1, CALM2, CD52, CD63, COXFA4L3, CST3, CSTB, CTSB, CTSD, CYBA, ENO1, FAM174C, FCER1G, FCGR2B, FKBP2, FTH1, GLUL, GPX1, H3-3B, HCST, HLA-DPA1, HLA-DPB1, HLA-DQA1, HLA-DQB1, HLA-DRB1, HLA-DRB5, HSPA1A, HSPA1B, IFI6, IFITM3, IL1RN, IL4I1, LGALS1, LGMN, LILRB4, LSP1, LYZ, MS4A6A, MT1X, MT2A, MYL6, NBEAL1, NPC2, NUPR1, OAZ1, PFDN5, PFN1, PLTP, PSAP, PTMA, PTP4A1, RGS1, RGS2, RNASE1, RNASE6, RPL10, RPL10A, RPL11, RPL12, RPL13, RPL13A, RPL14, RPL15, RPL18, RPL18A, RPL19, RPL21, RPL23A, RPL26, RPL27, RPL27A, RPL28, RPL29, RPL3, RPL30, RPL31, RPL32, RPL34, RPL35, RPL35A, RPL36, RPL37, RPL37A, RPL38, RPL41, RPL7, RPL8, RPL9, RPLP1, RPLP2, RPS10, RPS11, RPS12, RPS13, RPS14, RPS15, RPS15A, RPS16, RPS17, RPS18, RPS19, RPS2, RPS20, RPS23, RPS24, RPS25, RPS27, RPS27A, RPS28, RPS29, RPS3, RPS3A, RPS4X, RPS5, RPS6, RPS7, RPS8, RPS9, S100A10, S100A11, S100A6, SAT1, SERF2, SH3BGRL3, SPP1, SRGN, TIMP1, TMEM176A, TMEM176B, TMSB4X, TYMP, TYROBP, UBA52, VAMP5, VAMP8, VIM, YBX1
Column: pbio.3002702.s013.xlsx-LC_GOH_up-regDEG-Unnamed_8

Genes (32): AKT2, ARID1A, ATR, BRAF, BRD4, CAMK2D, CARD11, CD80, CHD4, CHD8, CREBBP, CTCF, CUL3, CYLD, EP300, EZH1, KAT6B, KDM2A, KDM7A, KMT2A, MALT1, MRE11, SETD2, SIN3A, SIRT1, SMARCA2, SMARCC1, TLK2, TRAF3, TRRAP, USF1, VHL
Column: pbio.3002702.s013.xlsx-LC_LOH_down-regDEG-Table_S8b_down-regulated_DEGs_and_loss-of-hubness_LOH_genes_for_lung_cancer_in_each_cell_type

Genes (103): AFF3, AHNAK, ARL4A, ATP5F1B, ATP5F1C, ATP5F1D, ATP5F1E, ATP5IF1, ATP5MC2, ATP5MC3, ATP5ME, ATP5MF, ATP5MG, ATP5MJ, ATP5MK, ATP5PF, ATP5PO, ATP6V0C, BCLAF1, BOD1L1, CD81, CD83, CDV3, CEMIP2, CHPT1, COPS9, CRIP1, DDX3X, EEF1G, EIF4A1, EIF5A, ELOB, FAM107B, FAM133B, FOXP1, GABARAP, GNAI2, GNAS, H1-10, H1-2, H1-4, HNRNPA3, HNRNPU, IER5, IQGAP1, JUND, KLF2, LYN, MAP3K8, MARCKS, MICOS10, MIF, MYADM, NDUFAF8, NIBAN3, NME2, NOP53, NSD3, NUCLEOLIN, ODC1, OGA, OTUD1, P2RX5, PELI1, PRDM2, RACK1, RALGPS2, RAP1B, RBBP6, RBIS, RBM38, RESF1, REX1BD, RIPOR2, RPL17, RTRAF, SELENOF, SELENOH, SELENOK, SELENOS, SELENOT, SEPTIN6, SEPTIN7, SEPTIN9, SET, SF1, SFPQ, SMCHD1, SRRM2, TAMALIN, TENT5C, TLE5, TOMM6, TRAPPC5, TRIR, TUT4, TXNDC5, UBALD2, UBE2V1, YBX3, YPEL5, YWHAZ, ZNF331
Column: pbio.3002702.s013.xlsx-LC_LOH_down-regDEG-Unnamed_2

Genes (135): ABCA7, ABCE1, ABL1, AKT1, AKT2, ARID1A, ASXL1, ATG14, ATG5, ATR, ATRIP, BAP1, BCL10, BIRC2, BPTF, BRAF, BRD4, BRD7, BRD9, BRPF1, CAMK2D, CCNT2, CDC42, CDK16, CDK9, CDKAL1, CEP164, CHD2, CHD3, CHD4, CHD8, CNOT1, CNOT9, COX10, CREBBP, CSNK1E, CSNK1G2, CUL3, DCP1A, DDB1, DDX39B, DDX3X, DHX8, DIS3, DMPK, DYRK1A, EHMT1, EIF4A1, EP300, ERCC6, EZH1, FBXW7, FMR1, FOXO1, GTF2F1, HDAC4, HNRNPL, HRAS, INO80, INPP5E, KAT2B, KAT6B, KDM2A, KDM3A, KDM4A, KDM6B, KLRK1, KMT2C, MALT1, MAP2K2, MAPK8, MAPK9, MARK2, MARK3, MARS2, MAST3, MDC1, MRE11, MSH3, MTM1, NEK1, NFKB1, NOP2, NSD2, OTULIN, PAN3, PDPK1, PHF2, PHF8, PIK3C3, PML, PMS2, POLR1B, PRKCA, PRKCI, PRPF3, PRPF8, RAF1, RANBP2, RBBP4, RBBP5, RBM15, REL, RELA, RIPK1, RORC, SETD2, SETDB1, SF3A1, SIN3A, SIRT1, SIRT2, SMARCA2, SMARCC1, SMG7, SMYD2, SOS1, STK26, SUZ12, TBP, TFAM, TICAM1, TLK2, TRAF6, TRIM28, TRRAP, ULK1, USF1, USP22, USP34, USP7, VHL, WDR82, WRN, YY1
Column: pbio.3002702.s013.xlsx-LC_LOH_down-regDEG-Unnamed_3

Genes (82): AHNAK, ARHGAP45, ARL4C, ATP5F1A, ATP5F1B, ATP5F1C, ATP5F1D, ATP5F1E, ATP5IF1, ATP5MC2, ATP5MC3, ATP5ME, ATP5MF, ATP5MG, ATP5MJ, ATP5MK, ATP5PB, ATP5PD, ATP5PF, ATP5PO, ATP6V0C, CD81, CDV3, CEMIP2, CIAO2B, COPS9, CRIP1, CRYBG1, CSRNP1, EEF1G, ELOB, ELOC, EML4, FYB1, GABARAP, H1-10, H1-4, IER5, IRF2BP2, JPT1, JUND, KLF2, LIME1, LMNA, MICOS10, MYADM, NIBAN1, NME2, NOP53, OGA, PAXX, PLAAT4, PPP1R15B, PTPRCAP, RAB5IF, RACK1, RBIS, RBM38, RESF1, REX1BD, RGCC, RIPOR2, RTRAF, SELENOF, SELENOH, SELENOK, SELENOT, SELENOW, SEM1, SEPTIN6, SEPTIN7, SEPTIN9, TENT5C, TGFB1, TLE5, TOMM6, TRIR, TUT4, UBALD2, UBE2S, UBE2V1, YPEL5
Column: pbio.3002702.s013.xlsx-LC_LOH_down-regDEG-Unnamed_5

Genes (99): ABCA8, ABCB10, ABCB11, ABCG2, ACACB, ACAD11, ACKR3, ACKR5, ADGRG2, ADGRG7, APC, AR, C5AR2, CDK3, CEBPA, CHRNA3, CHRNA7, CLCN4, CPT1B, CXCL2, CYP2A7, DGAT1, DGAT2, DRD4, EEA1, ELANE, EP300, FFAR2, FFAR3, FLT3, FPR2, FURIN, GPR149, GPR153, GPR21, GPR32, GPR33, GPR37L1, HCAR2, HRH1, HSD17B4, ISL1, KCNC3, KCNQ1, MAST3, MFN2, MLNR, NAV1, OPRK1, OR10A2, OR10G3, OR10P1, OR2C3, OR2L5, OR6K3, OR6N2, OR7A17, OR7D4, P2RY12, P2RY2, PDC, PIK3CB, PINK1, PPARG, QRFP, RLN3, ROCK2, RXFP2, RXFP4, SCN10A, SELENOI, SIK1, SLC10A2, SLC12A1, SLC16A8, SLC19A3, SLC22A1, SLC22A13, SLC22A16, SLC22A4, SLC22A5, SLC22A6, SLC25A16, SLC27A6, SLC2A9, SLC35D2, SLC4A9, SLC5A4, SLC6A7, SLCO3A1, SLCO4C1, TAAR1, TAS2R43, TEC, TLR4, TLR5, TLR8, TRPC6, ULK1
Column: pbio.3002702.s013.xlsx-LC_LOH_down-regDEG-Unnamed_6

Genes (83): ABHD5, ADA2, ADAM17, AHNAK, ATP5F1A, ATP5F1B, ATP5F1C, ATP5F1D, ATP5F1E, ATP5IF1, ATP5MC2, ATP5MC3, ATP5ME, ATP5MF, ATP5MG, ATP5MJ, ATP5MK, ATP5PB, ATP5PF, ATP5PO, ATP6V0C, BRI3, C5AR1, CCDC88A, CIAO2B, COPS9, CRIP1, CTNNB1, CXCL3, EEF1G, EIF4A1, ELOB, ELOC, EREG, FYB1, GLDN, GNG10, GPCPD1, H1-10, IFI30, IL3RA, JPT1, JUND, KLF2, LRP1, MAN2B1, MAP3K8, MICOS10, MICOS13, MYADM, NME2, NOP53, PLAAT3, PSMA6, RAB11FIP1, RAB5IF, RACK1, RASGEF1B, RBIS, REX1BD, RPL17, RTRAF, SELENOF, SELENOH, SELENOK, SELENOS, SELENOT, SELENOW, SEM1, SEPTIN11, SEPTIN2, SEPTIN7, SQOR, STMP1, THBS1, TLE5, TNFAIP3, TNFSF13, TOMM6, TRAPPC5, TRIR, UBE2V1, YBX3
Column: pbio.3002702.s013.xlsx-LC_LOH_down-regDEG-Unnamed_8

Genes (5): BIRC5, CCR7, FOXP3, HELLS, PDCD1
Column: pbio.3002702.s013.xlsx-Evidence_cell_type_specificity-Unnamed_2

Genes (8): CCL2, CCR2, CD1D, CD274, CXCL9, HSP90AA1, MAP2K1, MAPK1
Column: pbio.3002702.s013.xlsx-Evidence_cell_type_specificity-Unnamed_4

Paper: PMC11798474 (part 2 of 2)
